Paper: PMC8970568
Source: Rummagene, which extracts columns of genes from supplementary tables. Genes are given as human symbols even where the study used another organism, and not in the table's order.

Column: fphys-13-860868.nxml--Gene_name
Caption: related to proteins involved in calcium regulation, membrane integrity, acetylcholinesterase activity, and stress response (**Table 2**)  Representative proteins related to the calcium regulation, membrane integrity, acetylcholinesterase activity, endoplasmic reticulum (ER) stress response pathways in woody breast (WB) and normal (N) pectoralis major sarcoplasmic reticulumSERCAATP2B4ATP2B1RYR2RYR3TMCO1CACNA1SJPH1CASQ2CALMSRLPLA2G4AANXA1ANXA2ANXA4ANXA5ANXA6MYOFBCHEGNA11GNAQSYPL2P4HBPDIA3PDIA4TMX4
Genes (24): ANXA1 ANXA2 ANXA4 ANXA5 ANXA6 ATP2B1 ATP2B4 BCHE CACNA1S CASQ2 GNA11 GNAQ JPH1 MYOF P4HB PDIA3 PDIA4 PLA2G4A RYR2 RYR3 SRL SYPL2 TMCO1 TMX4
